Paper: PMC12581288
Source: Rummagene, which extracts columns of genes from supplementary tables. Genes are given as human symbols even where the study used another organism, and not in the table's order.

Column: 13100_2025_377_MOESM1_ESM.xlsx-ISG_list-ABCB1
Genes (1021): RBM25 ZBTB20 TNF CRY1 EED VCPIP1 SIRPA IL18BP GBA1 TAF4B CDCA7L ETV6 PARP9 CENPE CMTR1 JUN SRGAP2 CD46 PFKP RNASEL CREB3L3 GNB4 OASL APOL1 FLNB PSMB9 SAMD9L PKIB GADD45G BCS1L CEPT1 DTX4 SCAMP1 CA2 BAG1 GDF11 HLA-F NR4A2 CENPL IRF7 KIAA0040 SFMBT1 HSPA1A MSR1 THOC2 DPP4 DHX58 CCDC92 EHD4 TMEM255A PARP10 ZNF281 CCDC6 SERPINA3 SAMHD1 NAPA TNFSF10 OGFRL1 MCL1 CD164 G3BP2 TIAM1 JADE2 KLF6 BST2 SLAIN1 WHAMM ODC1 ALYREF COQ2 HLA-C SECTM1 L3MBTL3 LPXN APOOL FNBP1L SMCHD1 SCML4 GPR65 DCUN1D1 ACER3 PSTPIP1 MCUB PGAP2 COX15 NFIL3 KAT2B IRF8 RASGEF1B DSE ALDH1A1 HESX1 TMEM192 ICOS CMKLR1 ZC3H7A LYSMD2 BCO2 PLEKHF2 RAPGEF6 C1S RHOH RSAD2 MX1 TMEM67 SOCS2 STAT2 VPS13A ATP6V1D CLDND1 FMNL2 IL18 DCP2 LIPA PMEPA1 ANXA7 AGRN TOMM70 CXCL11 CHIC1 ANXA2R AMIGO3 DEK MAF ZBP1 LGALS3BP DDIT4 LMO2 RCN2 PTTG1 TP53INP1 CDK17 SLC15A3 MAFB APOL3 FXR1 ARHGEF3 CASP3 SLC25A12 HSH2D ADM IKZF2 SEC24D B2M PNPT1 GCH1 KLRC1 CD69 CCNA1 SMPDL3A NOD1 PXK PDE7B TNFAIP6 CLEC4C CPAP MT1X USP18 YTHDF1 TLR3 CASP1 SGCB SRGAP2C CAPN5 SLFN12 DTX3L HCK MAP2K1 MGAT5 TMEM219 CCDC86 NSG2 UPF2 G6PC1 LY6S MVB12B PLSCR1 IMPA2 ANGPT1 TENT5A APOL4 ARID5B RNF31 LUZP1 HELZ2 EHD3 TAF13 MGAM GALNT3 CAPZA2 SERPINI1 ILDR1 CDS1 RIOK1 GHITM CD163 RIF1 SH3BP2 HMOX2 CCRL2 TREML2 ZEB2 APOL2 RAB3IP INPP1 CSPP1 TEC TRIM21 APOBEC3H ST3GAL6 UBA7 ZC3HAV1 CD274 GLA ETV7 HK2 B4GALT4 DNAJC15 PPP1R2 TRIM5 TBK1 SSBP1 MCOLN2 STARD3 UPP2 PGD SGK3 IFIT1 PSMB8 TIFA NUS1 PPA1 RNF139 LARP1B SH2D1B GBP2 ARL5A LGMN FCGR2C HEG1 USP15 ETNK1 WDR43 MINPP1 CTCFL RASGRP3 DSTYK PIK3AP1 FUT4 NCEH1 CNP ARF4 TRIB1 TNS1 IL1R1 B4GALT5 TMEM38B ULK4 CCL3 CCL19 RBCK1 PMAIP1 CSRP1 SPTLC2 IFNLR1 AFF1 CCNE1 HSPA5 TRIM14 HOMER1 OPTN AQP9 FCHSD2 IFIT1B MGST2 GPR141 FCGR1A XCL2 TUBA8 CCL18 TDRD7 PLIN2 SASS6 CCL4L2 MT1G MAP2K4 TTC39C RFX3 FMR1 MMP13 ENPP1 CELF2 HLA-A UNC45B ZEB1 CTRL NDRG1 HSPD1 OGFR MNDA SCARB2 IL12RB1 PTTG2 TGIF1 CLEC4A C1QC ATP10A HMGN3 SYCP3 MACROD2 CHPT1 FKBP5 PI4K2A MIER3 PDK3 MTM1 FFAR2 ZNF385B PLAAT4 EIF2AK2 ID2 CYP1B1 TNFSF15 STOML1 ADAR AHNAK2 PTGS2 NAA20 TMEM51 CLNK MAP3K5 OAS2 VMP1 RFC2 IL10RA TYMP TMEM106A FNBP4 TMCC3 THBD SCO1 PLCG2 BTN3A3 PSMA3 LRCH1 C19orf12 CCR5 MKX MRPL30 RIPK1 SAA1 MAP3K8 NOC4L LPCAT1 GLIPR2 TNFSF8 IFITM1 TAGAP PPFIBP1 FABP7 TCF4 SOCS1 MXD1 UCHL3 PYHIN1 AEN SYCP2 IRF1 UBE2L6 MPPE1 SPATS2L STAP1 ATXN7L1 MYCBP2 IFT80 MAX MTHFD2L TRA2A VAMP5 PLEKHA1 RBBP8 SLC25A22 MTAP GBP3 ARMCX3 KIF11 RNF114 ABLIM3 TPST1 ARHGAP11A SCT DNAJA1 BAZ1A SAMD4A LEPR TMX3 MYOF RNF213 GALNT2 STX11 AP1S3 MMP25 KLRK1 SPSB1 SKIL TMEM50B POLI MORC3 FAP CMC1 CITED2 CUL2 SIDT1 FBXO39 ZNF775 TPX2 RBM43 MSH3 CRP RILPL1 RUNDC3B ADORA3 PSME2 C4orf33 FYRD1 ABTB2 TRIM26 MAN2A1 GAPVD1 GK ARID5A ST6GALNAC4 ZCCHC2 ANKRD49 UPP1 SLFN13 IFITM3 DDX3X PHF11 VEGFC SLC2A6 DCP1A FRMD4A MED4 CFLAR CCND2 P2RY12 THEMIS2 IL15RA DENND1B AP3M2 TMED5 PI4K2B ATM AZI2 NPC2 HLA-E IFITM2 IGFBP2 LAPTM4A ISG20 DUSP5 DZIP1 MKI67 CD38 MPHOSPH10 ISOC1 DCBLD1 PBX1 NMRAL1 TKTL1 ATP1B3 CHD7 IFIT5 N4BP1 CCND3 TNFAIP3 MOSPD2 EAF2 SLC25A28 GPR33 MID1 NUP153 STK39 ENDOD1 CFB CNOT6L NAA25 TOR1AIP1 RGL1 DDX60 PSMA5 UNC93B1 GADD45B LRP8 LGALS16 MED12L IFI44L IFI44 GSDMD LGALS8 GNG12 NIT2 DPY19L1 TOR1AIP2 CPT1A HAP1 PFKFB3 MS4A4A TRIM38 PDE5A SUN2 ZNF800 ERLIN1 RETREG1 CFP P2RY13 GYPC PDK1 IFI30 EXT1 RASSF4 ANXA1 FPR3 ARHGEF37 TLK2 MGAT4A NOD2 CLEC2D IL1R2 ATF3 HLA-B GOT1 TNFSF13B FCGR2B KIAA0232 GPR171 BUB1 USP6NL DAPP1 P4HA1 CEP350 IL1RAP BATF2 MT1H ELL3 SPTY2D1 PDGFRL ZFYVE26 NIPA2 AIM2 FCGR3A APOBEC3A ATP11B PLA2G4A EGR2 VPS54 CPNE3 PIGF ESF1 APAF1 FBXO33 CGAS APOBEC1 RABEPK IFI6 RGS18 CREB5 HERC6 TXNIP IDO1 COMMD3 DCLRE1C MT1M TAP1 ATL3 TMEM18 FCGR3B CCDC25 AP3B1 SLC28A2 TRIM25 CHMP5 SOAT1 GLRX MXRA8 TTC39B CD80 TMEM268 TAPBPL GEM CES1 NOTCH1 CYTH1 PARP12 AHR PRKD2 UGCG IL6ST RBL1 RUMY4 ACSL1 LARP1 GRN ISY1 SELL AIDA GBP5 MAFK LRG1 GBP4 TASOR2 COPS4 IRF2 SCO2 IL23R CD2AP FAM241A CCL2 GCNT2 RIGI MPI INSL6 VWA5A CD200R1 PRR5L XRN1 PCMT1 RFC3 ROCK1 TMEM140 CXCL10 ZSCAN29 PIM3 F3 SLFN11 XRN2 NEK2 VCAN SLC31A1 ST3GAL4 PHLPP1 RUMY3 HK3 GZMA MARCKS NR4A3 SNX2 RAB19 FAAH TRIM56 BCL3 TRAF5 AOAH PIM1 LITAF CTSS ERAP1 SP110 CACNB2 BCL2L14 BBX CD40 CD86 MYB SCYL2 GPR157 SLC2A1 POLR3E MITD1 SLC25A30 S100A8 XAF1 IL15 TLR4 ZC3H15 ZNFX1 ARL4A CISH ZNF296 ANGPTL1 SETDB2 MCOLN3 CLEC2B ADAMTS6 PLAC8 PDCD1 ARL6IP1 ARMCX6 HSP90AA1 NRP1 DNAJC13 EPSTI1 MLKL SLFN12L SPOP ITPR1 ENPP5 DAXX PIM2 DCK MS4A4E MBNL2 RANBP2 DEPP1 CHMP4B SIGLEC1 IL6 P2RY14 CX3CL1 CDKN1A RAP2C CD74 JAK2 MAN1A2 NOX1 COXFA4L3 C21orf91 WARS1 IFIH1 CASP2 TBC1D1 TIMELESS NAMPT SERPINB9 SAP30 RUMY1 CUTC ANKRD22 CASP7 TCF7L2 ZNF365 NQO2 ATP11A TAP2 STAT1 OAS3 STARD5 ABCE1 SNAP29 LY6E C14orf93 FZD5 NEURL3 PRKD3 TRAFD1 ZNF821 IRF9 TNP2 SPRED1 CLEC4E AKT3 CDKL5 IFNG MOV10 CDC42BPG MCTP2 TMEM170B EOMES CCNJ IRF5 GBP6 MT1F CSF1 SMG7 FGL2 LAMP2 RIPK2 MEFV CCNL1 TP53I11 RASA4B CCL8 EIF3L TRIP6 IFIT2 PPIP5K2 HSPH1 PRKX IFI35 JUNB KIF9 CCL3L3 BLVRA MS4A6E RUMY2 ACADL ASS1 MYD88 TIPARP PRDM1 FCGR2A CD47 RTP4 SLC7A8 CHORDC1 GBP1 TMEM184B FAM111A CWF19L2 DLL1 PDCD10 PPM1K CCT3 SEMA4F NRN1 NET1 RNF34 LGALS14 HMGN5 SSH2 PMM2 CASP8 ITGB1BP2 CXCL9 PELI1 LRRK2 SMAD3 FNDC4 AMPH PHYH SERPING1 NLRC5 XIAP NCF1 MYC MLLT3 TLR7 HAT1 SIPA1L1 PCGF5 USP25 MPEG1 ASCC3 SERPINE1 MAB21L2 PDE3B PARP11 PLEK HERC3 GAK MICB QPCT BEND6 NFXL1 COX18 HELLS WDR44 ZFP90 CCL5 IL1RN ARHGEF12 PHF6 FNDC3A SLFN5 ASAH2 CSRNP1 PHIP GPSM2 NCOA7 TXLNG ELMOD2 XDH ATP6V0A2 RNASE4 WNK1 CYBB ARHGAP39 TAF1D PUS1 PNRC1 NSMAF CDC14A ELF1 RTCB LGALS13 GZMB SLC1A1 ALS2 HDC CYCS TRIM34 PRPF38A TBX3 DNAJA2 CCNYL1B PADI2 FN1 CCL4 PML KMO STX16 TIMP1 TSC22D1 ZNF518A ARHGAP12 PRKCQ TRPM6 ENPP4 ISG15 STEAP4 GJA4 EYA1 IFI27 TNFRSF1B VPS37B NDC80 ALPK1 RASA4 PPP1R2B ATP8B4 IFI16 DDX24 TOR3A CCR1 ASB13 NPAS2 SOS1 CARD16 PSMB10 ACOD1 SP140 DHRS9 RNF19B LAMP3 CLIC4 MS4A6A GCA FAM53C HLA-G ATG13 ARHGAP11B LPAR6 PDE7A SFXN2 CLEC4D SARNP CD200R1L RNF24 ADAMDEC1 LGALS3 MTHFR PSMB4 SDC3 MPP1 ACTR6 TREX1 FYCO1 CDKL3 CACYBP PTMA TSPO IL18R1 CD209 ALDH1B1 IRGM NT5E TMEM171 IFIT3 OSBPL8 TFEC RGS1 HES4 MUC1 NT5C3A P2RY6 MASTL SLCO3A1 IFNGR1 XCL1 MGAT1 CMPK2 NMI TNFRSF10A CA13 HERC1 PNP EVI2A SNX10 OAS1 B3GNT2 ASPH ATP8A1 BMAL1 PRRG4 NONO RPS28 IL17RB ARG2 MAFF LAP3 SNN ETS2 FNDC3B ATP10D ATOH1 TAPBP MAP3K14 SLC7A5 PPP1R15B IL27 RPL22 AMIGO2 HSPA1B NCOA3 PARP14 ANKFY1 CEBPD GPX2 STOM CD9 SRGAP2B RNPEP SLC16A1 SOCS3 SLC35F5 SLAMF7 NR3C1 GYG1 TXNDC16 C11orf68

Column: 13100_2025_377_MOESM2_ESM.xlsx-IFNa_genes_list-IFNA1
Genes (8): JAK1 STAT2 IFNB1 STAT1 IFNAR2 IFNAR1 ST13 TYK2

Column: 13100_2025_377_MOESM2_ESM.xlsx-IFNg_genes_list-AKT1
Genes (38): CREBBP CAMK2B MAP3K1 CAMK2A MTOR EP300 JAK1 PRKCD JAK2 PIK3R1 STAT1 MAP2K1 PIAS1 IRF1 IRF9 PTPN11 RAP1B IFNGR1 RAP1A CASP1 STAT3 SOCS1 PIAS4 CAMK2D SMAD7 CBL PIK3CA IFNG MAPK1 MAPK3 CRKL CAMK2G CEBPB DAPK1 PTGES2 RAPGEF1 IL1B MAP3K11

Column: 13100_2025_377_MOESM3_ESM.xls-isgs_tes_avg_exp_corr-Gene
Genes (671): DTX3L GPR141 TNFSF8 TPST1 SP140 SASS6 AHR KMO PIM1 ZNF800 HK2 FYRD1 NCEH1 PLEKHA1 RNASEL DCLRE1C ST3GAL6 SFXN2 NR3C1 ZNF821 ZC3HAV1 TIPARP STOM MASTL IL15 COPS4 WHAMM GAK IL1R2 PRR5L RHOH CEPT1 RASGRP3 TAGAP VAMP5 TOR1AIP1 KIF11 GYPC IFNGR1 HK3 VCPIP1 DNAJA2 LRRK2 SNX2 MSH3 OAS2 HSPD1 CLEC4C CUTC PDK1 TAF4B ATP8A1 TOMM70 TRIM5 MS4A4E CACYBP ANGPTL1 STARD5 IL18BP DCUN1D1 RAP2C DPY19L1 BAG1 CDC14A CPT1A IFIT5 ODC1 CCDC6 ATXN7L1 NUS1 AIDA PHF11 CSPP1 OSBPL8 TOR3A ARG2 LITAF CD2AP MPHOSPH10 TBK1 TMEM192 ANXA1 UCHL3 DSTYK TUBA8 TEC TASOR2 LRP8 TYMP PNPT1 RASA4 DDX3X DCP1A IRF2 ATM ZNF518A MBNL2 LPCAT1 SMG7 ATP11A CDKL3 MED4 TCF4 TRIM21 TAF1D STARD3 DENND1B MACROD2 CD47 MPP1 PSME2 ZC3H7A GCA COX18 SCYL2 MRPL30 MAX TAPBPL TMEM184B MVB12B TIMELESS EAF2 ARID5B TNFAIP6 RBCK1 FKBP5 HCK STAT2 CCNJ PRKX VWA5A GRN CCND2 XAF1 IFI35 CHPT1 SLC16A1 LARP1 NAA25 GALNT3 STX11 FNBP4 GNB4 PSMA5 TIAM1 CMC1 SLAIN1 IL18R1 ITPR1 IL12RB1 YTHDF1 SLC15A3 BAZ1A IRF1 CARD16 SLFN5 MAP3K8 MLLT3 CTSS RUNDC3B TMEM50B CCDC86 TMX3 RNF31 ZNFX1 TRIM26 PGAP2 IFI6 SH2D1B OASL TIFA PLEKHF2 CLEC2D NONO CFP TAPBP LYSMD2 ASCC3 SNX10 RFC2 MAN1A2 MITD1 NDRG1 PPFIBP1 CLDND1 WDR43 PIGF LGALS3BP PPP1R2 STK39 HOMER1 ATG13 IL10RA PDE3B TSC22D1 TSPO STAT1 PFKP SLCO3A1 RIPK2 RFC3 FBXO33 CACNB2 TXNDC16 HSH2D IL17RB SLFN11 IKZF2 RBBP8 B4GALT5 USP15 SPTY2D1 HERC6 INPP1 MYOF CCR1 RABEPK TDRD7 IRGM TAP1 NPC2 MCTP2 RGS1 PXK SCARB2 SMAD3 TTC39C B3GNT2 RCN2 ARHGEF3 GPX2 PARP11 RASSF4 RNF213 CCT3 FNDC3A PARP14 NCF1 NQO2 RNF24 KLRC1 SRGAP2 RIGI CYTH1 ETS2 MICB NMI NOD1 EED TTC39B ANKRD49 RNF114 CPNE3 CCND3 P2RY14 CD164 PHYH UPF2 UGCG EHD4 GHITM ALPK1 EIF3L DEK ISY1 CHORDC1 PPA1 ATP8B4 USP6NL ELMOD2 TRIM38 CHD7 SPOP TMEM38B TMEM140 TLR4 CD46 TAF13 WNK1 SAMHD1 ANKFY1 SSH2 ZEB2 MOV10 MIER3 AP1S3 MMP25 LPAR6 THEMIS2 PSMB9 LEPR ERLIN1 B4GALT4 PRDM1 CASP7 SIDT1 IFT80 KIF9 NAMPT OGFRL1 NR4A3 ATP6V1D MTHFR N4BP1 HMOX2 IL18 PRKD2 DNAJA1 SFMBT1 MSR1 USP25 MYCBP2 APOL2 TRAF5 TNFSF13B PCGF5 CDKL5 HSP90AA1 CNP RBM25 IFI44 CDK17 TMEM106A GBA1 PPP1R15B RNPEP UNC93B1 B2M AOAH NIPA2 CA13 FCHSD2 EVI2A FMNL2 AP3B1 PDE7B TRIM14 KIAA0040 STOML1 PYHIN1 NSMAF XRN1 EPSTI1 C4orf33 NCOA7 SELL XIAP CUL2 BTN3A3 PDCD10 PELI1 MED12L TMEM67 ARL5A PARP12 ALS2 DAPP1 OAS1 PDE7A NFXL1 AFF1 FNBP1L LGMN PRKD3 PLCG2 HERC1 RAPGEF6 ST3GAL4 SIPA1L1 SGK3 ALDH1A1 LRCH1 GCNT2 ULK4 PSMA3 ARID5A MX1 FRMD4A NCOA3 STEAP4 DSE FXR1 NUP153 MGAT1 DUSP5 MGAT5 PLIN2 DNAJC15 CASP2 PLAC8 SSBP1 FMR1 NAPA ACSL1 SRGAP2C SARNP L3MBTL3 ABTB2 TRIM25 HELZ2 TMEM18 MGST2 CD69 LAP3 C14orf93 SH3BP2 USP18 GBP2 MAN2A1 XRN2 CASP3 AZI2 CWF19L2 ETNK1 SPTLC2 ZCCHC2 THOC2 P4HA1 PGD SCAMP1 RASGEF1B ADAR CASP8 TRIM56 ARF4 CNOT6L ASPH RIF1 RIPK1 RBL1 LGALS8 DCP2 ARHGAP12 CMPK2 LUZP1 CD38 AP3M2 FCGR2A RILPL1 EXT1 IRF8 IFNLR1 OGFR APOOL TMEM219 TMEM170B TGIF1 CCRL2 AQP9 SLC2A1 CELF2 TRAFD1 RNF34 RASA4B CCDC92 SETDB2 OAS3 TNF G3BP2 KIAA0232 SEC24D CCNL1 CASP1 SNAP29 PCMT1 WDR44 C19orf12 IFI30 CAPZA2 VPS13A TRA2A RANBP2 RAB3IP SLC31A1 STX16 LAMP2 MTM1 DDX60 PDE5A IFIT1 FAM111A TP53INP1 ZFYVE26 SRGAP2B MGAT4A SLC35F5 MYD88 ATP10A GOT1 IFIH1 VPS37B CD74 IMPA2 POLR3E PI4K2A DHX58 SLC7A5 GPSM2 ELF1 PHF6 GK FAM53C DNAJC13 SLC25A12 IL1RAP GBP3 PHIP BLVRA PARP9 ISG20 LPXN CCDC25 RNF139 GLA CEP350 SAMD9L BBX PLEK NFIL3 RIOK1 NT5C3A CHMP5 MLKL CFLAR KAT2B CREB5 SERPINB9 TNFRSF1B TIMP1 TCF7L2 TOR1AIP2 RPL22 TKTL1 CPAP PMM2 ATP1B3 C21orf91 FYCO1 CENPL LAPTM4A FLNB UBE2L6 SOAT1 IFI16 JAK2 CLIC4 ATP10D MAFF GALNT2 RNF19B IRF9 MORC3 ACTR6 PFKFB3 SOS1 MTHFD2L ATP11B FAAH ZBTB20 PPIP5K2 ANXA7 TXLNG MYB FNDC3B C11orf68 TMCC3 RFX3 TLK2 PHLPP1 MAP2K4 GYG1 SIGLEC1 ACER3 ABCE1 SLFN12 NAA20 SCML4 SPRED1 POLI ZFP90 GPR157 PDK3 UPP1 SKIL AIM2 ATL3 SLC25A28 TNFAIP3 IFI44L ZC3H15 CHMP4B VMP1 HAT1 ROCK1 BCL3 TMED5 MOSPD2 SLFN12L MAP2K1 TRIM34 GCH1 STAP1 DDX24 APAF1 NOTCH1 VCAN RGS18 SNN COX15 BMAL1 TBC1D1 LIPA EIF2AK2 BUB1 PPM1K IL6ST ARHGAP11A COQ2 MAP3K5 SMCHD1 RGL1 SYCP3 MAP3K14 CD86 NOD2 PML PRPF38A ZEB1 GAPVD1 TAP2 MPPE1 HELLS OPTN CLEC2B GLIPR2 TNFSF10 CLEC4A CYBB NET1 SPATS2L ARL6IP1 SIRPA SLFN13 MXD1 AKT3 HMGN5 PLA2G4A ZBP1 ERAP1 ETV6 PI4K2B ATP6V0A2 HERC3 DCBLD1 SUN2 CSRNP1 NMRAL1 HEG1 PIK3AP1 MS4A6A VPS54 SP110 MTAP NLRC5 PRKCQ PSTPIP1 PLSCR1 LARP1B CRY1 DCK PSMB8
